Paper: PMC9164515
Gene lists read by software from the paper's tables and supplementary files (Rummagene). Names were converted to human gene symbols, whatever the organism studied; row order is not kept.

Column: nihpp-rs1598646v1.nxml--Gene_Symbol
Caption: MR identified putative causal associations for 60 genes with SBP (i.e., p < 0.05/1558) (**Table 5**)  Top results in Mendelian randomization analysesExposurePSRC1LTAMIR6891LIPAPHETA1ACSL6DPP9HLA-DRB1IFNAR2OAS1SLC22A31TYK2AC006460.2MAP4SLC5A11ACADVL
Genes (20): ACCS, B4GALNT3, BTNL3, CCDC163, CYP26B1, DDX11, ENC1, ERAP2, FADS2, GATD3, HLA-DRB5, LDHC, LIAT1, PPIE, PWP2, RPS26, SIRAL2, SLC12A7, SPATA20, XRRA1

Column: 5-12-22-eQTL_Supplemental_tables_ScientificReport.xlsx-Suppl_Table_8-Supplemental_Table_8_Significant_genes_in_MR_analyses
Caption: = 1, we randomly select one lead eQTL variant per eGene (Table 3 & **Supplemental Table 1**)
Genes (59): ACADVL, ACSL6, ALG12, ARPC2, CAMK1D, CCDC77, CDC123, CDC16, CLN8, CRELD2, DNAJB4, DPP9, EFEMP2, EIF2B2, FAAP20, FHOD1, FIBP, GGCX, HLA-DRB1, IFNAR2, ILRUN, IMPA1, KDM5A, LAMB3, LIPA, LRIG1, LTA, MAP4, MCC, NAA60, NEU1, NUDT5, OAS1, PHETA1, PHLPP2, PIK3IP1, PNKD, PPP2R2D, PRKD3, PSRC1, PTPN12, RCC1L, RPAP1, RPS6KL1, RRP1B, SCD5, SDCCAG8, SGCB, SGIP1, SIDT2, SIRT1, SLC22A31, SLC35G5, SLC5A11, TYK2, UBE2I, UBE2Z, ULK4, ZNF568

Column: 5-12-22-eQTL_Supplemental_tables_ScientificReport.xlsx-Suppl_Table_9-Supplemental_Table_9_MR_analysis_for_COVID-19_GWAS_genes
Caption: = 1, we randomly select one lead eQTL variant per eGene (Table 3 & **Supplemental Table 1**)
Genes (6): ACSL6, DPP9, HLA-DRB1, IFNAR2, SLC22A31, TYK2

Column: 5-12-22-eQTL_Supplemental_tables_ScientificReport.xlsx-Suppl_Table_11-Unnamed_2
Caption: = 1, we randomly select one lead eQTL variant per eGene (Table 3 & **Supplemental Table 1**)
Genes (40): ACHE, ADAMTS7, AUTS2, AVIL, BMP2, CLEC18B, CNTNAP2, CTDSP2, CTDSPL, CTNNA2, DNASE2, EBI3, FSTL1, GP9, GTF2H2, HFE, ITGA2B, ITGB5, JAZF1, LAT2, LDHD, LGALS9C, LINGO2, MACROD2, MGLL, MYL4, NAIP, NOMO1, NOMO2, NR1H3, NRXN1, PDPR, PLOD2, PNPLA1, PROS1, RAB6B, RIMBP3, THOC3, TMEM40, VEPH1
